Source: Rummagene, which extracts columns of genes from supplementary tables. Genes are given as human symbols even where the study used another organism, and not in the table's order.

Genes (24): ALDOC, ATP6V1H, BAX, CCNA1, COX11, HK2, ID2, KLF4, KRAS, MAP2, MMP13, MMP3, NCAM1, NDUFA10, NDUFA5, PHOX2B, SLC2A1, SNAI2, SPI1, TOP1, TP53, TPI1, VEGFA, ZEB1
Column: 12885_2025_14442_MOESM2_ESM.docx-0-Gene_protein

Paper: PMC12180182
